Paper: PMC9468783
Source: Rummagene, which extracts columns of genes from supplementary tables. Genes are given as human symbols even where the study used another organism, and not in the table's order.

Column: DataSheet_1.xlsx-target_gene_expression-Table_S4_The_expression_of_miRNA_target_genes_log2FC_in_five_LC_datasets
Caption: profiles and clinical data were obtained from The Cancer Genome Alters (TCGA) database (https://portal.gdc.cancer.gov/). **Tables S1**  Click here for additional data file
Genes (232): ABCB6, ABCG2, ABHD5, ABLIM1, ACOX1, ADSS2, AGTPBP1, ALDH1A1, ALDH3A2, ALDOA, APBB2, API5, ARPC5L, ASPH, BMP2, BMPR2, BRCC3, C7, CALD1, CARD8, CARM1, CASP3, CBX3, CDADC1, CDK4, CEBPD, CENPN, CHN1, CISD1, CLSTN1, COG2, COL11A1, COL6A3, COL7A1, COLEC12, CPA3, CRTAP, CSF3, CSPP1, CSTF2, CSTF3, CYP24A1, DAP3, DCTN6, DENND3, DHCR24, DIO2, DSCC1, DUS1L, EFEMP1, EGR1, EHD4, EIF4EBP1, ELOVL6, EPAS1, EPB41L2, EPHB2, ETV6, FA2H, FAM53C, FAP, FARP1, FAS, FBLN5, FBXO34, FGL2, FLT1, FOXF1, FOXF2, FTSJ1, FYN, GADD45B, GALNT1, GCLC, GINS3, GMDS, GNAQ, GORASP2, GPD1L, GPM6B, GPN1, GREM1, GSR, GTF3C2, H2AX, HAX1, HDGF, HMBS, HNRNPR, HPGD, HPS4, HSD17B6, HSP90B1, HSPD1, HUWE1, IARS1, IDH1, IFIT5, IL15RA, IL1R1, IL33R, IQSEC1, IRF1, ITGA2, JUN, KARS1, KCNJ8, KCTD13, KIF11, LDB2, LDHA, LDLR, LEF1, LGI2, LHX2, LMOD1, LRPPRC, LRRC8B, LSM12, MAOA, MAP3K8, MAZ, MDK, MGLL, MIF, MINAR1, MPDZ, MRPS17, MTX2, MYLIP, NADK, NBL1, NEK2, NFE2L3, NONO, NQO1, NUP42, NUP43, OLR1, OSBPL1A, OTUB2, P4HA1, PAAF1, PAWR, PCYOX1, PDE5A, PDZD2, PHKA1, PIK3R2, PLCL1, PPARG, PPAT, PPIF, PPM1F, PPME1, PPP1CA, PREB, PRPF19, PSME4, PTGER3, PTGER4, R3HDM1, RAB3B, RBMS3, RCE1, RCN1, RDX, REPS2, RFC5, RGS5, RNF13, RNF34, RNH1, S1PR1, SCLY, SEC61A1, SEC61A2, SERINC1, SERINC3, SERPINH1, SFXN1, SGPL1, SH3BP5, SKAP2, SLC11A1, SLC1A4, SLC25A13, SLC35A1, SLC38A7, SLC7A1, SLC7A5, SLIT3, SMAD6, SNRPA1, STAG1, STAMBP, STAT5B, STK39, STX7, SYNGR3, SYNJ2, TBX3, TCF12, TCP11L1, TDP1, TFDP2, TFG, TGFB1I1, THY1, TIMM17B, TLR4, TMEM43, TMEM9B, TMT1A, TNS1, TOMM40, TRAF4, TSLIG3A, TSPAN5, UBE2B, UNC13B, USP14, USP32, VPS45, VTCN1, WDR3, XPO1, YWHAZ, ZFPM2, ZMIZ2, ZNF146, ZNF212
